Gene lists read by software from the paper's tables and supplementary files (Rummagene). Names were converted to human gene symbols, whatever the organism studied; row order is not kept.

Genes (6): BAG6 C6orf47 CLIC1 GPANK1 MSH5 PRB3
Column: pgen.1008440.s013.xlsx-Sheet1-Table_S13_Numbers_of_white-eyed_and_mosaic-eyed_DsRed_mosquitoes_in_overlapping_gene-drive_experiments
Caption: in DsRed+ adults in all cages as the experiments progressed (Fig 2, S5 Fig, **S13 Table**)  Numbers of white-eyed and mosaic-eyed DsRed+ mosquitoes in overlapping gene-drive experiments.(XLSX)  Click here for additional data file

Paper: PMC6922335
